Gene lists read by software from the paper's tables and supplementary files (Rummagene). Names were converted to human gene symbols, whatever the organism studied; row order is not kept.

Genes (34): ABCD2, ANKRD36, ATP6V0A1, BRIX1, CBLB, CEACAM4, CHD6, CLDND1, CPAP, CR2, CWF19L2, EVI5L, FOXO1, GPR180, GTF3C3, HSF2, INTS7, MFN2, NICOL1, NUP205, PAQR3, PFKFB4, PGD, PHC1, PTPRK, RALGAPA1, RTTN, SETDB2, SLC16A3, TFEB, TNFSF14, TST, TUBE1, UNC93B1
Column: 40246_2025_Article_733.nxml-Table_1-Gene_symbol

Genes (23): ACAT2, ALG6, CDC26, CHCHD7, EIF2AK4, GGCT, GPD1L, GYPC, INPP1, MFAP1, NDUFAF1, NME1, PIGC, PIGF, POLR2G, RPL39, SHCBP1, SRP14, TAF7, TBCC, TMEM126A, TTF1, ZNF738
Column: 40246_2025_Article_733.nxml-Table_2-Gene_symbol

Genes (12): ATP6V0A1, EIF2AK4, FOXO1, GATA2, GYPC, INPP1, MFAP1, MYC, PGD, PIGF, RPL39, TCF4
Column: 40246_2025_733_MOESM4_ESM.csv--Gene

Paper: PMC11921594
